Paper: PMC3586545
Source: Rummagene, which extracts columns of genes from supplementary tables. Genes are given as human symbols even where the study used another organism, and not in the table's order.

Column: v1.xml-Table_1-DNA_repair_protein
Genes (18): APEX1, BRCA1, BRCA2, BRIP1, FUS, HR, MGMT, MLH1, MLH3, MPG, MRC1, MSH2, MSH3, MSH6, MUTYH, PALB2, PMS2, XRCC1
